Paper: PMC4992837
Gene lists read by software from the paper's tables and supplementary files (Rummagene). Names were converted to human gene symbols, whatever the organism studied; row order is not kept.

Column: srep31758.nxml--Gene
Caption: upon senescence is conserved in other cell lines, and whether it is dependent on p5**3**  List of the identified genesPVRL4PRODHLY6DDAOEPN3GPR172B
Genes (6): SLC52A1, LY6D, DAO, PRODH, EPN3, NECTIN4
